Paper: PMC8663782 (part 11 of 13)
Source: Rummagene, which extracts columns of genes from supplementary tables. Genes are given as human symbols even where the study used another organism, and not in the table's order.

Column: jciinsight-6-152288-s099.xlsx-mac_-_COVID_vs_fluA-Supplemental_File_3_Cell_Subtypes_All_Donors
Caption: Supplemental data set 3
Genes (822): CTSS, GALC, USP12, ADIPOR1, KCTD20, HSPA5, GNA15, JARID2, OASL, LYRM7, ASF1B, ICAM3, RHOH, NAIP, S1PR3, RPL13, TOP1, THAP2, MSMB, CCDC71L, CCR2, RHOG, CD93, ANO10, IFITM2, SLA, TNF, SP100, EXOC7, CASP1, FCER1G, GBP1, VPS25, MAML1, SELENOS, GBGT1, NDRG1, FLNB, TRIM38, GLIPR1, FYB1, ELL2, RIN3, MARF1, SPTLC2, BIRC3, SGPP1, DOCK8, MEFV, CLU, BASP1, SLC68A1, IL3RA, GNAS, SAT1, RPSA, MPEG1, HLA-DQA2, XIAP, G0S2, TMEM167A, PDIA6, CATIP, FFAR2, EAF1, COX6C, RPS20, LILRA6, FCN1, AFF1, AVL9, ITGAX, MARCHF6, OAS3, CD82, KMT2D, LCP2, ZNF438, BCL2A1, ZNF263, GPCPD1, KDM3A, IFNB1, MYD88, KIF11, CD1C, CCL4, RAB3D, CXCL2, MREG, RPL37A, LGALS8, GBP2, TMEM176A, APOE, PRDX1, MKRN1, GIMAP2, PRLR, KLF13, PON2, IDO1, LCP1, ZC3H11A, SELENON, PLEKHO2, MMP7, PRDX6, GLUD1, SIGLEC10, DUSP4, ANKRD28, PPP2R2D, SOWAHC, PAG1, TLN1, ELF1, HLA-DPA1, CCL3, CEACAM1, SAMD9, C1QC, DGAT2, C9orf72, SLC2A3, GADD45A, IRF1, RPL7, FCGR2C, IL7R, MCL1, ATP6V1B2, CFP, ACTN1, GLRX, SLC36A4, DDX17, SMCHD1, MAFB, MOAP1, CD59, C12orf57, SERPINA1, CSF1, H1-3, TNFAIP6, RPS6KA1, GABARAP, LYST, HECA, TRANK1, H1-0, CNRIP1, HIF1A, CREM, DUT, NOTCH2, CD52, LEPROT, HLA-B, SAMSN1, TUBA1B, NANP, MRC1, TREM2, ANXA5, GCA, PIAS4, IDS, CLEC4E, FCGR1A, ACP5, PRP4K, ADGRE2, CXCL8, CERS6, DBI, APLP2, RPL13A, RPN2, TET2, NT5C2, NRP2, ZNF277, RRM2, PREX1, ELL, HSPA8, MIS18BP1, SEMA7A, PKM, SPAG9, PTPMT1, PPP4R2, ANPEP, P2RY10, TOM1, PCNX1, CHD1, PHC2, GCH1, SGMS1, ZNF106, IQSEC1, USP53, LDHB, TLR8, ARL11, RPL4, C1GALT1C1, TOP2A, HLA-E, SLC39A13, SMPDL3A, DUSP2, FAU, PECAM1, DDX6, DDX60L, SERINC1, TPST2, TMEM273, SRGN, DIAPH1, VDR, RESF1, GSK3B, MX2, ST8SIA4, CCR5, STAT3, LILRB2, RIPOR2, PPP1R18, BMERB1, NPTN, FOSL2, SLC12A6, YIPF4, RPL39, TUT7, MT-ND3, SSH2, FOS, PPFIA1, NME2, APOC1, ZNF37A, A2M, SLC43A2, F13A1, OGFRL1, HLA-DQB1, LYN, TLR4, HINT2, RPL28, SCARB1, SNRK, RFLNB, P3H2, RAB8B, FCAR, SLC38A1, CSF2RB, CLEC5A, DIAPH3, S100A9, PPBP, RPS27A, BAZ2B, MYO1F, VMP1, TMEM170B, SIGLEC1, PSMA2, MFAP1, UBE2R2, ARHGAP4, PFKFB3, MOB1A, FLVCR2, CAPZA1, CD53, POLQ, TPST1, STK24, IL1B, JAK1, SLC6A6, HLA-A, SNX10, SPPL2A, ZNF592, ANKRD22, CEP55, H1-5, CPD, ITPRIP, RLIM, RPL10A, PEBP1, STMN1, CCL22, PLXNA1, QSOX1, DHFR, CLMN, CENPF, HEXIM1, PTGS2, AKT3, TNFRSF9, HAVCR2, TFPI, DEDD2, ACVR1B, HBB, ZBTB43, SPRED1, CCL17, MATK, TNFRSF14, DNAJB2, ABCA1, SLC22A15, HLA-DOA, IFNGR2, ATP2C1, PMAIP1, SEC16A, CREBRF, CHIT1, LYSMD2, HRH2, CSNK1A1, IL1R1, PIK3AP1, OLR1, RPS10, IFIT2, TNNI2, HNRNPAB, TNFRSF1A, SASH1, OTUD1, GNA13, FEM1C, SEMA4D, MMP12, LPCAT1, APOL6, MERTK, HLA-DPB1, ANXA4, ARHGAP30, SDC2, RSBN1, GAPDH, GLTP, GRAMD1A, RAB20, FGD3, P2RY1, MAP3K2, NMNAT3, CHSY1, RPL41, NAGK, LIPA, ZEB2, TK1, ARRB2, SEC14L1, PRMT7, EFHD2, TRAPPC6B, CCL13, NR4A3, RILPL2, RPLP1, LMO4, CHMP4B, ADAR, RPL5, PSAP, TMEM212, PPM1B, CCDC186, MKI67, CALCOCO2, PDE12, SHCBP1, BNIP3L, SUSD6, HLA-C, ETV5, AGFG1, CD180, PARP1, FGL2, DIPK1A, TLR2, PTAFR, PITPNM1, LTA4H, CSF3R, FADS1, SDS, RXFP1, IL22RA2, LATS2, NLRC4, ZBTB10, NCF4, PPIF, CCND1, RAPGEF2, ANP32B, ARL4A, LGALS3, SLC40A1, PTMA, TXNIP, NBN, RPS29, FCGR3A, PGM2L1, NDST1, ELK3, PARP14, H3-3B, MRPL28, TMEM127, FLI1, ARID4B, SNX16, PLSCR1, SHLD2, RREB1, CEP170, FTH1, RPL18A, RPS24, BPIFB1, MGAT1, TUG1, TMEM59, UGCG, IL6R, C19orf38, TRIP12, SUCO, SMARCC2, NHLRC3, EEPD1, DST, ARHGDIB, NPM1, ZNFX1, PPP4R3B, CXCR4, FCGR2A, FBN2, SERPING1, SASH3, OAS2, HIPK2, RPS12, FNDC3B, ACVR1, CRIP1, MFHAS1, HPSE, RPS6, TGFA, OAZ1, FOXO3, RNASE2, STK17B, GOLGA4, TBC1D4, MAP2K1, MPP1, SLC25A37, KIAA0513, IL4R, EEF2, GLS, ERBIN, LGMN, AQP9, PIGN, ANGPTL4, LMNA, UBE2J1, FCER1A, GGH, MMP13, SNX1, TMSB10, AIF1, CNIH4, EMP1, DOK3, NUMA1, S100B, LPL, XAF1, FTL, ACOT9, FAM184B, WBP1, TNFRSF1B, INSIG1, TPD52L2, DSE, WIPF1, CTSZ, EEF1B2, TAGAP, TSPAN4, UBE2D1, C3, GLUL, RBM5, FKBP15, MAP3K1, SH3BP2, ANKHD1, BNIP2, THBS1, HSPA6, JUND, SORL1, EVI2B, TIMP1, HLA-DRB5, PCLAF, DAZAP2, GSTO1, IFI16, LIMK2, LAPTM5, CD74, FNDC3A, DICER1, ASAH1, CD14, LONRF3, DUSP6, LILRB3, MIER1, PXDC1, ABCC4, CCL4L2, TCF7L2, CCNG2, IFI44L, TXNDC12, RPL7A, HERC5, NFKBIZ, BEST1, CLEC7A, PIK3R5, C1QA, PDLIM7, IFNGR1, GRB2, MGLL, PELI2, CD276, HPCAL1, CALR, CSGALNACT2, PDK1, RABGEF1, TREM1, UBE2D3, MED12, APBB1IP, RPS8, CD274, PLAC8, UPP1, IRAK1, VSIR, EMILIN2, AKAP8, TNFAIP3, RCAN1, DYSF, COX6B1, ACTG1, PPP1R3B, RNF213, HGS, WDFY3, APOBEC3B, AMPD2, FCGR3B, PHF20L1, MYO9B, RYBP, STEAP4, ZNF207, EWSR1, ACOD1, SP140L, IRAK3, CDC50A, HNRNPH2, PCBP1, TRIM25, RUNX1, TRIB3, IFIT3, MTA2, SLC3A2, DENND5A, TMEM140, SNX30, GGA3, CASP5, NFKBIA, TPX2, PID1, STK35, GPC4, LYZ, WDR1, NOLC1, HSP90B1, PFDN5, GIMAP4, UTRN, DIDO1, NRIP3, STX6, INAFM2, CHID1, EIF5, LDHA, FAS, RNF149, THEMIS2, TTC3, CEBPB, MZT2B, H3-3A, ID2, CTSK, IFIT5, AMD1, HLA-DRA, SDCBP, BRK1, KDM5A, CST7, GOLGB1, LILRA2, CCNDBP1, WDR26, LMBRD1, ZNF710, IFITM1, DYNLT1, WAS, MXD1, ZNF318, VIM, TLE3, ARPC3, ATRN, NECAP1, CTNNBL1, JMJD6, ATP13A3, STK10, CTDSP2, SLC11A1, RPLP2, GANAB, RPL37, NAMPT, GPNMB, KCNJ15, GBP5, ZSWIM6, TUBA1A, EDNRB, TAMALIN, MCEMP1, PDPR, GADD45B, CYBB, SIRPB1, TBC1D8, RPS21, TDRD9, HK2, HCLS1, CD83, RHOF, PPIA, PTP4A2, FGD4, CCRL2, RPL35, PLIN2, PLBD1, GM2A, SH3BP5, PLAUR, IL23A, HACD3, RPL31, MITF, KDM7A, CCR1, CD300E, IER3, KCTD12, FPR1, MTMR3, BRD2, COX5A, FPR2, CALM1, SERPINB2, FILIP1L, C1QB, SERF2, MYL12A, ANKRD36B, FBLN5, DTX3L, SPP1, B2M, MYL12B, ALDH2, ARAP1, LAT2, ZNF410, SAMD8, TNFSF18, CDH23, RPL3, ARHGEF40, TRIB1, DMXL2, CD164, AZI2, ITM2B, CLIC1, CHEK2, RAB24, AXL, RAVER2, CARD11, C3AR1, RPL34, LRRK2, EIF4E3, ZNF267, STK38, LTB, IFIT1, PPP1CB, ADPGK, RPL17-C18orf32, GMFG, EPB41L2, PDCD6IP, URB1, RSAD2, LSM10, MT-CO1, TPI1, PTPRE, PNP, TNRC18, RPS27, NCF2, VPS37C, SYK, RIN2, VCAN, IVNS1ABP, IRF5, RPL36A, CHST15, SLC38A2, MAN2A2, NIPBL, CASP4, BST1, PTPRC, PXN, RCOR1, CST3, CTSL, BACH1, AKAP13, RARA, CYP51A1, BZW1, CCL3L3, PLD4, DDX5, NME1-NME2, TLR1, SPSB2, SOCS3, MS4A6A, CCDC174, IL1R2, H4C3, RPS26, BOD1L1, RGS1

Column: jciinsight-6-152288-s099.xlsx-mac_-_COVID_vs_fluA-Unnamed_5
Caption: Supplemental data set 3
Genes (163): HESX1, SERPINB9, RPL12, S100A9, GNAS, RPS27, LILRA5, TUBA1A, ARL5A, IL1B, NAMPT, RPL7, MAL, INSIG1, RPL37A, RPS20, S100A6, RPL21, MNDA, RPL26, PRELID1, JUNB, TYROBP, IFITM3, RPL11, TMEM140, PPIA, PSMA2, HAS1, PTMA, UBA52, NCF1, C3AR1, CXCL8, RBMX, CYBA, FCN1, PABPC1, RPL13A, JUND, ADAM19, BTG2, RPS12, S100A4, MS4A1, FCGR3A, MT-CO2, VAMP5, RPL13, MT-ATP6, CTSL, RPS16, SPN, GLS, MED13L, GADD45B, WARS1, ASAH1, RRBP1, MRC1, CHST2, ACTB, LILRB1, ZBTB22, OPTN, CD74, ISG15, IRF7, MAP3K5, MT-ND3, IER2, RPS11, RPLP2, ADGRE1, RPLP1, ARMH1, TPM3, ID2, IL7, MORN3, IFI35, DUSP2, RPL29, AREG, KIAA0040, G0S2, PDE4B, TPT1, EREG, SERPINB1, IRF2, RPS28, RPL32, SRSF3, COX5A, LMNB1, APOL3, MARCKS, RABGAP1L, S100A8, CCL2, SERF2, ZFP36, RPL39, DIPK2A, RAB31, IER3, TRAM1, DNAJC15, CCL3L3, NFKBIZ, ETV7, RPL7A, NFKBIA, PTGS2, TMSB10, NME1-NME2, NR1H3, CXCL11, RPS6, RPL35, NME2, RPL27A, CXCL2, RPL22, RPS24, TNFAIP3, FAU, CRIP1, RPL37, CDC73, BAG1, P2RY6, TYMP, SLC25A28, TNFSF10, RPL34, AGRN, TAF10, RPL3, CCNL1, APOBEC3A, PRCP, PSME2, APOBEC3B, PTAFR, SERPINA1, RPS8, CST3, HLA-DQB1, TPM4, IL1RN, PPP1R12C, RPSA, ISG20, SECTM1, RPS2, CCL8, RPL41, TFF3, OSM, CALM1, RPS14

Column: jciinsight-6-152288-s099.xlsx-mac_-_COVID_vs_fluA-Unnamed_10
Caption: Supplemental data set 3
Genes (569): GCH1, MYD88, TBC1D8, FN1, MCL1, FPR1, SLC7A7, SFT2D1, CTNNAL1, ELOF1, LMNA, CLEC4E, PCLAF, TNFRSF1B, HIF1A, LPAR2, LSM10, COTL1, C1QC, FCGR1A, TRIP4, VDR, ANKRD28, FGD4, RNF19B, HCK, SLC25A37, CCDC25, RNF149, ZSWIM6, SDHD, CALHM6, AZI2, IFITM2, HLA-DRB5, ZDHHC9, MNDA, STAT3, KIF11, IFITM1, DPP3, RANBP2, ACOD1, SLC40A1, TREM2, AGTPBP1, SAT1, ALOX5, GABARAP, TLE3, TNFSF12-TNFSF13, LAT2, S100A12, OAS2, CD14, BMF, LPL, HSP90B1, CCDC50, ARAP1, PTPN7, KDM2A, NUMA1, VMP1, PAG1, JAK1, PITPNM1, TREX1, STEAP4, MGAT1, GRB2, ARHGAP25, PREX1, ITM2B, TFRC, TNKS2, COLEC12, SKIL, SIRPB1, ARHGEF40, CNEP1R1, TRIM33, MERTK, NFKBIZ, FLOT1, FFAR2, CYBB, SPP1, H1-3, SCD, SORL1, CYRIB, TCN2, IFI27, SP100, SPAG9, EVL, FCN1, CCL3L3, LEPROT, CCR2, IFITM3, BEST1, DUSP1, SPSB2, STK24, ASH1L, S100A9, BAZ2B, CCL18, EMP1, WDR26, AKAP13, WASHC1, PLAC8, GBP5, PID1, AP1G1, MT-CO1, RCAN1, BACH1, CIRBP, KMT2D, XAF1, PLEKHO1, LILRB2, TEP1, HBB, ZYX, BPTF, HSPD1, IFIT5, ATG16L2, DHX36, PFKFB3, SNX18, MMP7, ZNF438, RNF111, CBR1, CSF3R, DYNC2LI1, CXCL3, HNRNPH3, C9orf72, SLC12A6, GIMAP8, VAMP5, PXN, PTGS2, IL1B, CYP51A1, CEP170, TNFSF13, PLSCR1, MAP3K2, TUG1, CHD1, SEMA4D, RPSA, FCGR3A, FAU, AFF1, RIN2, CD276, FYB1, PPP1R15A, THEMIS2, SEMA4B, GIMAP4, ACVR1B, WAS, PHF20L1, CD83, MARCO, HBA2, CDH23, USP3, CD38, MCEMP1, TXNIP, IQSEC1, GCA, AK4, CALM1, FCGR2C, TAP1, PPFIA1, S100A8, PELI2, ASL, CSF2RB, RSRP1, DOCK8, PPP4R3B, CCNG2, PARP14, SUSD6, GBP4, FCER1G, HLA-E, CXCR4, STK35, STX4, TMEM71, IST1, MT-ND5, SYK, SIGLEC10, BLTP1, NIT2, NAGK, MED15, MZT2B, H3-3B, H3-3A, CRIM1, CTDSP1, RPL28, GIMAP1-GIMAP5, INAFM2, MYO7A, ARRB2, TOM1, PPIF, CCL4, IFNGR1, MYL12B, GPC4, SHCBP1, SMG1, H4C3, KDM7A, SOCS3, OLR1, CD93, RPL7A, PPIA, IL7R, TPST1, TNFAIP8, MATK, CD59, ACTG1, SLC7A6, PHF1, ARPC3, CTDSP2, LILRB3, THAP2, RGS2, B2M, C1QB, GRN, C3AR1, CALCOCO2, PSME1, DUSP2, NLRC4, ISG20, TUT7, HAVCR2, CRISPLD2, ACAP2, WSB1, USP12, PA2G4, CDC50A, CD300A, RNF130, SLC38A5, DENND3, HPSE, SSH2, NAMPT, PSMB3, TOP2A, VCAN, PTPRE, DST, PBX2, BOD1L1, HCLS1, CAPNS1, MARCHF2, IFIT3, ELL, RPL37, GPBAR1, CTNNBL1, MEFV, TBK1, ZNF92, KCTD12, LAPTM5, RPS21, TOP1, NCF4, OLFML2B, APOBEC3B, DCUN1D3, CSGALNACT2, SAMSN1, SMAP2, NFKBIA, OS9, TRIM8, PHC2, RPL18, ETV6, BRK1, CRIP1, IL6, CD300LF, ATP6AP1, KDM5A, SPPL2A, QKI, EVI2B, FAM107B, MYO1F, DYNLT1, SPRTN, NCF2, CD300E, SERPINA1, LRG1, FKBP5, HLA-C, SERF2, FES, APOBEC3A, RSBN1, HEXIM1, SIGLEC1, GIMAP7, PTPN6, AIF1, TNF, PEBP1, SRRM2, LAP3, PLBD1, MKI67, RIPOR2, PRMT3, NOTCH2, HNRNPF, CSNK1G2, TPD52L2, LCP2, MYO9B, OAZ1, FCGR2A, CLK1, APOBR, PRDX3, UPP1, SLC43A2, MPEG1, FOS, BRWD3, CREBRF, SH3BP2, POU2F2, SLA, RNF213, EEF1B2, NPC2, LAIR1, SGPP1, CEBPB, IVNS1ABP, RREB1, WIPF1, CASP4, ATP6V1B2, MOB1A, STX12, ADGRE2, TRIM22, HLA-DRB1, ADA2, UBE2J1, MAP3K7CL, GIMAP5, FPR2, RBM3, SERPINB8, PLAA, LIMK2, PLEKHO2, CTSZ, CORO1A, MARCKSL1, AQP9, PPP2R2D, ACTB, SDS, SEC14L1, TET2, APOC1, TLR2, CCL20, CLEC7A, GBGT1, AOAH, PNRC2, ST8SIA4, TLR1, GLIPR1, IFI16, SMCHD1, URB1, ZNF207, MMP13, GBP1, DIP2B, DTX3L, BTG2, PLEK, GLUL, CEP135, GPCPD1, SIGLEC9, MYO18A, RRM2, IDS, DAZAP2, PPP2R5C, CCL4L2, VSIR, PMAIP1, TNFAIP3, CFP, AP4E1, APBB1IP, SLC11A1, LMTK1, UTRN, CCL3, MEGF9, NHLRC3, FNDC3A, VIM, CEBPD, CKAP4, ELF1, STAP1, LIPA, EML4, SERPINH1, HLA-DQB1, PPP1R3B, LGALS3, MFHAS1, CD53, CCNDBP1, ZMPSTE24, GPR84, KLHL6, CEP55, SASH3, MS4A6A, LCP1, PTAFR, LILRB4, NBEAL2, CLIC1, GSTK1, ACTN4, APOE, IL1R2, GAPVD1, DSE, MAN2A2, GABARAPL1, AMD1, F13A1, A2M, MX2, ACOT9, HLA-A, IRF1, SLC3A2, DYSF, ABRACL, MRC1, RESF1, FGL2, CISH, SDCBP, CCL13, CXCL2, UBE2R2, ACOT13, ELK3, LIPN, PHTF1, SAMD8, MYL12A, TIMP1, RPL37A, PSMB9, PECAM1, GRINA, MGLL, TNRC18, SRGN, CXCL10, HLA-DQA1, R3HDM4, CREBBP, NAIP, CLMN, MT-ND1, MXD1, SASH1, ZNF263, ICAM3, LMBRD1, SERPING1, ADAR, SLC68A1, LSP1, TLR8, TNNI2, GNA13, CNIH4, ANKRD22, RPL3, ZBTB10, MTMR3, DOK3, PSAP, PCBP1, YWHAZ, ARHGAP9, IFFO1, DICER1, APOL6, GMFG, FLVCR2, PLAUR, MAFB, SMPDL3A, DDX5, SUPT6H, CATIP, STX6, FTL, GALC, SETD2, HRH2, PTPRC, CMTM7, HLA-B, TSC22D3, PPM1B, RASSF5, OTULINL, CASP6, CCR1, NECAP1, SLC38A2, PCNX1, DMXL2, SKI, RPL7

Column: jciinsight-6-152288-s099.xlsx-mac_-_COVID_vs_fluA-Unnamed_15
Caption: Supplemental data set 3
Genes (124): ERRFI1, HEXIM1, B2M, AQP9, NUS1, PIGR, MARF1, MYO9B, PLEKHM2, SLC11A1, CD63, RFLNB, PCBP1, HIF1A, ETS2, HNRNPH1, SP100, CDH23, C1QB, ABRAXAS1, CD300E, PRDM2, MTCH1, TRIM38, LEPROT, LCP1, BPIFB1, CYFIP1, BZW1, MSR1, BRD2, ZFP36L2, MT-CO1, CXCL9, DOCK2, JARID2, EMILIN2, KCNJ15, FCER1G, HLA-E, SAMSN1, HLA-C, HMOX1, SDC2, NFKBIA, ABCA1, CXCL1, PSAP, GPNMB, DMXL2, PECAM1, ARID5B, MRFAP1, LRRK2, RAPGEF1, SLC7A11, PTGER4, FTL, OAZ1, SLA, SH3BP5, BIRC3, CTSL, TNFAIP3, MSMB, TCIRG1, TBC1D2, FUS, RESF1, TIMP1, MAP2K1, MAFB, CD82, SGMS1, FOS, SERINC1, MYD88, TOM1, STAT6, DDX60L, GAPDH, CCL3, DUSP4, NRIP3, BEST1, WAPL, SERPINB2, APLP2, UBR4, IGF2R, C3AR1, CTSD, IRAK1, HLA-A, USP7, IQGAP1, FTH1, LAPTM5, ASAH1, GRB2, SFPQ, HLA-B, ELK3, CCL4, TPD52L2, CD93, MPP1, SLC16A10, MSLN, FCGRT, PIK3CB, ZEB2, DEDD2, PKM, IL1R1, TXNIP, PTPRE, PLEKHB2, HPCAL1, ITGB1, FAU, CCR1, GRN, NPL

Column: jciinsight-6-152288-s099.xlsx-epi_-_COVID_vs_healthy-Unnamed_5
Caption: Supplemental data set 3
Genes (64): PPP2R2A, TMSB10, UGCG, SAMD9, CLDN4, FTL, RPS4X, RPL11, BRD8, SERPINB11, CD24, UPK3BL1, LYPD3, RBBP6, PTPN13, KRT6B, FOSB, RNF149, FXYD3, SPRR1A, TMC5, SLC6A14, KRT5, PERP, GLTP, RPL10A, CXCL1, SPRR3, S100A16, KRT19, SDCBP2, DSG3, PKM, AQP3, RIPK4, S100P, SERPINB3, F3, MALL, HLA-B, ANXA2, RAC1, S100A8, KLK13, RAB31, DEFB4A, TUT7, S100A9, EREG, KRT6A, RND3, INHBB, CD55, CPA4, PPP1R18, PSCA, CACNA1E, GNA15, LMO2, SERPINB4, MT-CO3, RPL13A, SERPINB1, S100A6

Column: jciinsight-6-152288-s099.xlsx-epi_-_COVID_vs_healthy-Unnamed_20
Caption: Supplemental data set 3
Genes (6): IGFBP3, LAMB3, IFI27, PSCA, LCN2, ANKRD36C

Column: jciinsight-6-152288-s099.xlsx-epi_-_COVID_vs_healthy-Unnamed_25
Caption: Supplemental data set 3
Genes (908): PLA2G2F, ABHD12, CHI3L1, PALS1, STXBP5, CCL20, CLDN17, RAB27A, ZFP36L1, MARK3, F3, UBE2V1, PIK3R3, TMC5, UPK1B, SLC6A14, ASPHD2, ZNF395, H2AJ, WFDC2, TOP1, DHX8, EIF4A1, CCDC47, AREG, RBBP7, BCL2L2-PABPN1, TXNL1, SHISA2, DCUN1D3, CPPED1, RPL6, DOP1A, VTCN1, HERC5, SPECC1L, SCNN1G, PTPRCAP, APOBEC3A, CDC42EP1, AP3D1, RASGEF1B, CDH3, ACAA1, EIF4G1, DMKN, PPP6R1, UACA, KLK8, SLC25A3, CFDP1, ATAD3A, SERPINB8, GRB14, KRT23, ZDHHC2, ELF5, VNN2, FAM180A, CT83, CYP4F3, RPL38, LGALS3, NAPRT, RNASEH2A, CCND3, ECE1, GABRP, SPTSSA, MGAT4B, IDE, MUC4, CNN3, HES1, ADAM28, XAF1, STEAP1, ZDHHC13, UQCRC1, MT1G, IRAK1, LAD1, HEBP2, AP5S1, SLK, SPRR2A, HLA-DRA, POLR2G, TRIB2, DDAH2, S100A16, BASP1, RCOR1, MCU, GLS, ALDOA, MKRN2, SPECC1, PDAP1, TUFM, SAMD9L, FTSJ3, KRTCAP3, PTGS2, RHOH, STING1, THAP7, RNF144B, HES4, SH2D4A, FHL2, HRH1, BORCS7, ARL6IP5, BTG1, GTPBP2, PLAAT4, R3HCC1, TMC4, CAB39L, EIF6, NDFIP2, TRIP12, KRT24, S100A9, NAGA, SULT1B1, RIPK2, ADAMTS9, DUOX2, AMFR, EIF1B, KLK5, USP7, EIF4A2, FOS, ZBED6, TSC22D4, BAMBI, CLU, CYP4B1, IFI44L, DGKA, TINAGL1, IPO8, CEACAM6, TSPAN14, DHRS9, TMSB10, PCSK5, DGAT1, MT-ATP6, VAMP5, HERC3, CAP1, H1-2, CPSF6, SLC13A4, OXA1L, IER5, AGR2, JUNB, AQP5, FPR1, CTSB, EIF2B4, MPZL3, ARHGEF4, RPL18, MRPL24, ADGRE2, DUSP6, GCHFR, PLEC, KLHL18, POMT1, CD151, H2AC6, LMO4, SOX15, B3GALT4, CLNK, LEPROT, MMACHC, FTL, SBSN, NLRC3, SQSTM1, AKAP8, PINK1, PARM1, KLK10, GSKIP, STAM, ZNF185, ADRM1, CLIP4, TMPRSS11E, IL36R, PDCD6, C12orf75, UQCR11, LRG1, RPS5, SERPINB2, CYB5R2, HSPA4, KRT6C, TUBB6, PIK3IP1, SLC23A2, WDR1, MCOLN1, MRNIP, RAB43, ARRDC3, SAMHD1, MAP3K9, TAF7, NDRG1, RAB11A, PDCL, FLT1, PPP1R12B, TMEM238L, SMS, GCNT3, DGKE, SPRR1A, SEC13, BLZF1, ATF3, SRPRA, IWS1, SORBS1, ITSN2, NET1, PRDX4, COL10A1, B4GALT5, IL2RG, LDHA, AQP9, CEACAM7, AHI1, IFI27, CGN, MSMB, ANKRD22, IRAG2, LSP1, NRBP1, ATP5F1B, TRNP1, CAPNS1, PABPN1, MPZL2, PAIP2, MX2, HLA-DPA1, COA4, FAM107B, SLURP2, DNAJC5, CDC50A, CTSL, RPS12, PDP1, SYNE2, STIM2, ZC3H11A, UBB, USP25, GLG1, UPP1, CDC50B, HBS1L, DEPP1, HBEGF, UCK1, NDRG2, IFITM10, TMPRSS13, TNFRSF10D, KAZN, TRIM25, RUNDC1, SDCBP2, STX19, TRPS1, B3GNT5, FBXW11, GGH, TXNIP, BPGM, NBEAL2, MFAP1, GBP4, WDR26, H2AZ1, CST3, BACE2, TP53INP2, HPSE, LTB, H4C8, P4HB, HS6ST1, HIF1A, SLC25A10, PRELID1, DDX60, GHITM, B4GALT4, PRSS3, S100A6, DAPK3, IMPA2, ADIRF, CDC42EP2, SPRR1B, PDZD8, KLF2, PHF23, RPLP0, KRT6A, RPS18, SPINK7, FCRL4, PTGR1, PITX1, PTAFR, PTPN13, TNFAIP2, UBE2K, CD48, GCOM1, LMO7, BZW1, TMEM80, CLCA4, TPT1, EHBP1L1, COX6C, KRT6B, GTF2F1, ABLIM1, FCRL5, BPTF, MIER3, ST6GAL1, AQP3, ABHD12B, KLK11, OAS3, HLA-DPB1, MYL12A, CAMK2N1, DNAJC7, RAB5A, HLA-A, RAB7A, KLF6, ISG15, PTPN11, IK, ALDH3A1, GRAMD1B, GRB2, ALOX5AP, VSIG10L, ODC1, MED13, HOMER2, HSP90AB1, MEGF8, RPL36AL, CPSF2, PPP2CA, LRRC32, PDZD2, IRX6, RNF222, NRIP3, SLPI, DCAF8, SETD3, NFKBIA, ARL8B, SGK3, GET3, ACTR2, CDH23, SCNN1A, APOL6, EHD1, CDKN1A, PEA15, RNF213, SERPINB6, GAPDH, IFIT2, SPRR2E, KLK13, AZGP1, KRT17, ABLIM3, CCNG2, FER1L6, VIM, NAALADL2, PSCA, VSIG10, HACD2, LYNX1, MYO1E, MFF, PPP4R3A, S100A14, LMO2, TMED9, TJP2, MET, DUOX1, NACA, METTL9, CGNL1, GBP3, C3orf52, KLHL2, PLPP1, CPA4, SLC20A2, COL6A6, GLUL, GBP1, LYPD3, B3GNT7, AP2S1, LAMC2, HSD17B1, TARS3, PNRC1, KRT13, PIGX, PERP, CCDC85C, CRCT1, GGCT, CYP2R1, MAST3, SLC44A2, NME4, H1-10, AGFG1, UPF3A, SP8, EIF2S2, RRBP1, AFAP1, PRKAR2B, CCDC71L, SACK1D, DNAJB2, ZNF768, GPR37, CDS1, HMGXB3, BSG, LYNX1-SLURP2, PLBD1, MED14, PLAC8, H3-3A, PTPRC, LRP10, FCHSD1, DCTN3, CSNK1A1, ICAM1, EGR1, KRT15, CXCR4, STAT3, SNPH, S100A8, NMU, RBM28, KLK7, CROT, HIPK3, GPNMB, TMBIM1, ACVR2B, PADI1, RACK1, CPM, GLRX, HSPB8, RRAGD, RPL9, SPDEF, CALD1, MTX1, TREX2, TTC39B, STOM, CHD4, PNP, SPIRE1, EBNA1BP2, EDN2, RPS4X, ACTR1A, KLK6, SCGB1A1, CNFN, HMGA1, C15orf62, ATP1B1, FBXL17, KIF24, RPL8, NCCRP1, PMP22, AP3B1, IFIT1, CXCL17, SRPX2, EML3, SMC4, AKR1B1, PNLIPRP3, ADAM19, ALDH1A1, HCFC1R1, PYGB, ZYX, B2M, RARB, PPBP, DELE1, CAST, MLF2, DDIT4L, CRACR2B, STX3, ZNF408, GALNT1, S100A3, PTRH1, PIK3CG, CLIP1, PHACTR2, NTN4, SAMD9, MAP7D1, BCL7C, ATP6V0A2, S100A11, BICDL2, CCDC17, SERP1, NCF2, ESPL1, GPR161, SPSB2, CHAC1, RAVER2, USP38, DUSP1, EIF5, THEM6, ARHGAP45, SRGN, TMPRSS11D, TAMALIN, AMPD3, SLC4A7, SLURP1, RCAN1, SPINK6, DPH1, PALLD, MT-CO3, SGPP1, KCNK6, FBXO2, PTPRE, VDR, FUCA2, MAP3K13, DHRS7, FOXO1, ITGB8, MYH9, OXR1, RASAL1, COX4I1, SLC4A11, MESD, GLTP, RPL13, CKB, ABTB2, MS4A1, SPAG9, COX8A, H2AC25, GNB2, GLO1, SOX9, DIAPH1, PPT1, SKAP2, ZNF555, CFLAR, PSMA4, RBP1, CALM1, CES2, EEF1G, NR1D2, KRT14, MUCL1, BLVRB, RPS10-NUDT3, HECTD1, JUN, FAM3C, FAM222A, SMPD3, UBE2H, DDIT4, SEC31A, GPX2, CYP1B1, RELL2, PDLIM1, EIF4G2, PAX6, TRIM56, PARP4, SPNS2, CSDE1, DOCK5, ZHX1, GPX3, SPRR3, CHST2, AKTIP, PAX9, FCGR3B, ATG9B, IGFBP5, PLAU, MAOA, RPS27L, IFI6, EREG, HSPA6, DNAJB6, CLDN23, YTHDC2, MUC20, CDSN, INSR, TNFRSF21, KIF1C, STXBP5L, FAT1, CPE, AAMP, CDKN2A, TEN1, ZNF207, ATP1B3, ELP5, GRPEL1, COP1, BZW2, CALB1, YPEL2, DHX32, ARPC2, GAN, RANBP9, RAB11FIP5, STK17A, HSPA1A, CLEC2B, ZNF576, MARCKS, ALOX12, MUC16, NHERF1, MGST1, HIVEP3, PPP2R2A, EPSTI1, CYBC1, MT-CO1, KRT19, MED6, IL7R, TYMP, JMY, ATP6V0A4, BIRC3, ING2, MUC1, RAB5IF, BCAS1, GALNT10, PKM, ANXA1, CYP1A1, ARL3, RASEF, RPS3A, SORBS2, ASPRV1, SERTAD2, ATG13, G0S2, GNA15, SERPINB4, SMC2, DSG2, MCF2L2, RELT, MAPKAPK2, IL1B, SLC6A12, STK24, CASK, TMPRSS11B, WBP1L, ATP1A1, KIF2A, BST2, RTF1, MREG, FOXC1, HEPHL1, GOLGA4, LAPTM5, RNF39, MYO5B, PKP1, PSMB6, STX10, PREX1, TMEM45B, LIMS1, PSMC2, PITPNM2, FLNC, CDC42BPA, RAB35, SRI, AKAP9, CCDC186, EML1, MAN1A2, VCP, UBXN2A, GPAT3, DDX1, NFKBIB, ETF1, PALM2AKAP2, MT2A, TRIM8, ZFYVE19, BTG2, GNAI2, EPHX3, KLK12, SYAP1, ACADVL, B4GALNT3, ZDHHC23, CLCN3, DNTTIP2, HES2, S100P, UGP2, UCHL5, SCG2, KPNA7, KRT10, UBE2M, ARPC1A, RDX, RPL35, RPL4, YTHDF2, RSAD2, PKIG, SLC10A6, CD200R1, MED29, BPIFA1, TPD52L1, ZFP36, BAZ2A, RGS1, PRSS22, APOBEC3B, VMA22, CD9, SIX3, GIPC1, FUS, CFL1, TMEM106B, CFAP184, SBF1, CYP2E1, PRKCH, ASL, NOS3, IDO1, RAP1B, RTCB, MGAT1, PSMD2, PI3, CLEC7A, H2BC5, GM2A, SFT2D2, TBC1D4, HYCC1, ZFAND6, SOCS3, RBM42, CD177, DIO2, MYO6, ICMT, SERPINB3, PHLDB3, STARD4, IFRD1, S100A4, UBE2F, ACTMAP, CTSA, PCDH1, CTH, EIF4G3, CXCL3, E2F2, VWF, SEPTIN9, CLPX, TMBIM6, SMIM3, SMCHD1, SPINK5, BAG1, EHD4, TCN1, CXCL6, PFKFB2, AKR1C1, OASL, CD164L2, ATP13A2, CTSD, DNAJC1, WARS1, DDX60L, IFIT3, PPFIBP1, DST, CD53, CYFIP1, LAMA4, RBBP6, SEC14L2, IVL, ARRDC2, DKK4, KLHL34, NXN, RSU1, RNASEL, PNMA1, TNFRSF11B, MYOF, MTPN, SPRR2D, HSP90AA1, PHTF2, LRRFIP1, KRT4, TRANK1, ALDH1A3, LCP1, SECISBP2L, BAZ1A, MRPS24, PAQR3, FRG1, ARID5A

Column: jciinsight-6-152288-s099.xlsx-epi_-_fluA_vs_healthy-Unnamed_5
Caption: Supplemental data set 3
Genes (809): TMEM165, TMPRSS4, TTC39B, RPS19, HDLBP, LRG1, UPK3B, STING1, RORA, GPR183, RTEL1, HSBP1, ST14, FCGBP, STT3A, ANKRD13C, RNASE7, RPS8, NAMPT, MANF, UFL1, PRPSAP1, UQCRB, RHCG, LYPD2, PPCS, CLIC3, CLIC6, KLK10, COPB2, KRT6A, PRDM10, TMED3, RPS2, SLC44A4, VAMP8, COX6B1, DUSP4, CRYM, F3, TGM2, SOWAHC, ZBTB45, RND3, EIF4G1, CDC50A, HPGD, BCKDHA, RPS6, KIAA1217, KDM7A, UPK3BL1, TUT7, BCR, ALDOA, CFB, EFHD2, ZNF750, ICAM1, MAFF, ZG16B, S100A9, ARFGAP3, SBF1, DHRS9, DUOX2, SLAIN2, HBS1L, ETHE1, LARP1, TRIM24, PCMTD1, RPS23, FAM114A1, RPL19, SENP2, AHCYL1, RAB25, SPRR3, COX6C, ST3GAL1, RAC1, SPRR2D, OLFM1, REL, NDUFA11, HLA-DRB1, EEF1G, WFDC2, MT-CO2, CKAP4, PON2, TMSB4X, SEC31A, METTL9, RPS7, ZMPSTE24, STK24, DDX3X, FAM25A, MPZL2, SDR16C5, ERAP2, PFKP, RPS12, TMCC3, LAMTOR1, ATP12A, RPL10, KLF5, KIF5B, FSTL1, MAP2, CTNND1, CYP4X1, TCF12, TMEM86A, SAA1, SGK1, DSP, NCOA7, LSM3, SQOR, EREG, DLG3, RBM3, IFI27, H1-3, LAMA5, OGFRL1, ADA, IFIT3, H3C4, CASP7, LRRFIP1, TRIP10, R3HDM4, NBEAL2, MYO6, ZNF185, STAT3, EPS8, H1-2, SESTD1, SERPINB13, VMO1, EXOC4, APOL1, COPA, MALL, FAM120AOS, NFE2L1, ZBTB7A, ELOVL4, DICER1, CALM1, TSPAN3, CERS6, TAPBPL, MUC4, HAL, MYO1E, RPL32, BCAS1, ARL5B, CD44, HK2, PARP4, CLDN4, RAB24, PDIA6, SMAP1, VDAC1, MT-ATP6, CMTM6, ATP2A2, NOS2, SPRR2A, PDCD4, GPT2, ADAM28, RPL35, BRI3BP, NECTIN2, CDC73, SYNGR2, GFPT1, TMEM184B, BAIAP2L1, VSIR, SRSF5, SERPINB4, RBM47, USO1, GHITM, TENT5B, COPZ1, VWA5A, ECE1, KLK8, KLK12, S100A7A, MT-ND1, SPIDR, RHBDF2, AGPAT2, MARK2, H2AX, MAGI3, ACTN4, CYFIP1, IL19, S100A6, UQCRH, ITGA6, EEF1D, RPL37A, EPRS1, PITX1, LMO7, B3GNT5, RAB11A, DUSP14, TMEM259, PPP2R2C, GLIPR2, SMOC1, CEP76, PCDH15, SLURP2, ANGPTL4, NFKBIZ, RPS3A, PRSS3, ALDH3B2, VNN1, HLA-B, ISG15, POR, CAPN5, RAB29, UBN1, STEAP1, ZZEF1, AKR1A1, KDELR1, RPS28, EPS8L2, MSMB, MAL2, SLC16A3, TM9SF3, GGT6, FMO2, DBNL, CENPH, TCIRG1, ADD3, TTC17, LRP10, BMS1, MRC2, FGFR3, F11R, NDUFC2, SMARCA4, FUS, TPT1, SPHK1, NIPAL1, KIF13B, MYH14, LRBA, B3GNT7, RTCA, RPS5, ITSN2, RRBP1, COX7A2, LY6D, RAB5A, RPL5, SDC1, SEC13, CEACAM1, ATP5F1A, SLC31A1, PSME1, GLUD1, GPR157, EHD3, YWHAZ, BABAM1, ZNF114, ENO1, C6orf15, ITGB4, AZGP1, RPL34, CD200R1, PKM, CLIC5, ACTB, KRT19, CRABP2, LYPD5, KLHL18, HBB, FAT1, RPL35A, RAB10, RPS3, OS9, LYPD3, TAGLN2, TSPO, SPDEF, SERPINB5, NDEL1, IFI6, SLC6A8, FOXO1, TXN, DYNC1H1, TGFA, SLC9A3, CD63, BAG3, GABRP, RPS20, RAB2A, SERP1, COPB1, CDH1, S100A7, TMX4, CD74, NDRG1, ZFP62, CNDP2, ERBB2, ARF6, ALOX12B, P4HB, RPL4, ASPG, CARD18, CNN3, CLINT1, S100A10, GJB2, ATG7, MFSD6, CD55, SH3BP4, LYNX1-SLURP2, ABHD2, KALRN, YAE1, STT3B, ACTG1, B3GNT3, DECR1, HDGF, MARVELD2, MYL6, RNPEPL1, RPL11, RPLP1, USP14, TNFRSF6B, SDF4, ACSL5, FAM3C, CAST, FERMT1, KRT14, CIB1, ARPC5, AP2M1, RCOR1, N4BP1, UGP2, TP53INP2, CLCA4, ATP5F1B, RHOU, PUDP, KLK11, H3-3B, KRT16, RPL18A, PNPLA2, FXYD3, DYNLT3, PTK6, RAB11FIP1, PDXDC1, PTPA, RFK, DAAM1, CFH, MPC2, TNIP3, TMBIM6, STIM2, SAMD9, CD9, PARD3, TMEM45B, POLD4, LIMA1, TAPBP, BCAT1, CBR3, S100A8, GAPDH, XRCC5, AGR2, RPL13A, VPS37B, PRRC1, BICDL2, SH3PXD2B, PLAUR, RAB27B, CMPK1, SKIC3, RPLP2, SLC37A1, IGFBP3, SPRR1B, LSP1, ACTR2, JARID2, SYNCRIP, FRMD4B, ALDH1L1, SLC5A1, FAM120A, MIB1, AGO4, SLC6A14, FAM3B, TSPAN1, NTS, A4GALT, SPPL2A, EIF3G, C11orf96, PPL, ASPRV1, SLC71A2, SPINK6, TPI1, KRT24, GADD45A, SELENOS, MDM2, TUBA1C, RPL6, EGLN3, DLG1, HLA-F, EIPR1, TRIM21, TMPRSS11D, GTF3C1, TNFAIP2, RPL15, ATP6V1G1, RDH10, SERPINB3, ARF1, EMP1, CYTH2, LMNA, IDE, NME1-NME2, DNASE1L1, BCL2L11, CD46, HCAR2, JAK1, GSPT1, CGN, ANO1, CALM3, NECTIN1, TAOK3, S100A14, NDRG4, RPL39, PDIA4, CEACAM5, TPRG1, PPP2R1B, KMT5A, NDUFC2-KCTD14, ALPL, CAMSAP1, RPL13, PDLIM1, GNB1, CRIP2, KLK13, BMP3, EMILIN2, PRDM1, MRFAP1, RPS11, MAN2A1, MBP, NAGK, TSPAN13, ALDH9A1, RPS10-NUDT3, EEF2, COX4I1, RPS4X, ASS1, TACSTD2, PLK3, CASK, UBE2H, VPS53, SPTLC1, PGK1, ST3GAL4, XDH, CEACAM7, GNA15, VCP, PABPC1, PDZK1IP1, CSTB, MGST2, PRKAR1A, B2M, RAI1, GLTP, JUP, WDR45B, CSNK1A1, ESYT2, FNDC3B, SORT1, PDIA3, PHACTR4, IBTK, CHMP3, IDO1, HSPA8, LYN, PGRMC2, GRAMD2B, VSIG2, SAR1B, ATL3, INPP4B, ABHD5, KLK5, IRAK3, OSTC, PGAM1, H3-3A, IRX3, RPS14, RO60, GULP1, CSDE1, PI3, FNIP2, PLEKHA2, AK2, GLUL, SARAF, ASPH, ACTR3, CLU, PDK4, DOC2B, MTDH, ENKUR, RPS18, ARPC4, IL1A, RAB22A, CTNNA1, LRRC8A, ZNF326, CD24, CCPG1, COX5A, NET1, TES, AHNAK, KRAS, MSLN, ATP1B1, ERLEC1, SMIM5, EIF4A1, SNX6, SLC25A3, TMEM87A, NUCB2, INSR, CT83, SLC26A4, SCAF11, LCN2, PSAP, PKP3, CTTN, SPINK5, WASF2, RPS24, HLA-A, ELOVL6, WDFY1, SMARCC1, SRD5A3, EZR, RTN4, CORO2A, EEF1A1, CYB5A, ALS2CL, TMPRSS11E, PBRM1, MACC1, TPM4, MORF4L1, FUT2, PSMA5, MT-CO3, SACK1A, SYTL5, GBP3, CLIC1, ALDH3A1, SERPINB9, BMPR2, PHLDA3, RACK1, TRNP1, TRIM14, IGF1R, NR4A1, RPS4Y1, TMEM41A, EIF5A, MTNR1A, RETSAT, SPINK7, RPS9, ACBD3, EIF2AK1, SPRR2F, EEF1B2, H1-5, TMPRSS11A, GPX1, TSEN54, SAT1, PITX2, UGCG, GOLGA3, CAPNS1, RPL7A, TCHH, SFXN4, EHD4, CALR, SPRR2E, TMEM54, SUN2, NDRG2, RABAC1, CALCOCO2, ARL1, PFKL, S100A11, GBP2, PTPN13, KRT7, HLA-DRA, HLA-E, TMBIM4, ALOX15B, PPA1, H1-0, SERF2, RTKN2, TMC5, CTSB, RPL10A, EYA2, RPS15A, VAMP5, PTMA, TMCO4, STOM, SPSB2, SPINT2, PPTC7, GDE1, TMCO1, PSCA, S100A16, HEBP2, COXFA4, ARHGAP40, UBC, ADSS2, PRELID1, SPRR2B, APAF1, LDHA, MMUT, RHOA, GSN, PLBD1, CSNK1D, CTNNBIP1, PLAC8, ITGB1, PLIN3, CD82, EIF4B, MXD1, ACER3, C1GALT1C1, RPLP0, FAM53C, TTC9, STAU2, CALU, SMARCA2, IL1R2, HLA-C, MAGED1, FOXP1, TFRC, ANXA1, ZDHHC13, UFC1, MALT1, DUOX1, RPS6KA2, SLFN5, CMAS, COBLL1, NAT2, KRT5, FAR1, SLC45A4, YWHAB, PAPOLG, HSPA5, IQGAP1, DEFB4A, CAPN2, IFITM10, CCDC47, ABLIM1, NME2, RPS25, PLOD2, CLDN7, YIPF2, RPL9, DNAJC13, SERPINB1, SPTLC2, RPS21, CRIP1, MSI2, CDC42EP1, IFIT2, CAP1, ME2, RPL29, S100A12, CLIP1, RPL27, TMEM106B, ATP13A4, ATP9A, FAM3D, RAB14, PFDN5, ANXA2, TMED10, TYMP, ZMAT5, FUT3, PARM1, ADGRF1, KRT18, PRDX5, CDC42BPA, RPL27A, KCND3, KDM4B, TMSB10, CPM, TP53I3
